Gene lists read by software from the paper's tables and supplementary files (Rummagene). Names were converted to human gene symbols, whatever the organism studied; row order is not kept.

Genes (944): DHX9 VAMP3 TOLLIP DFFA MERTK PSPH NOL6 BABAM2 ARHGEF7 SMAD3 HNRNPA3 MAP4 HTATSF1 RNH1 PABPN1 MSH2 YARS2 SAE1 SBDS F11R DPYSL2 GAPDH PPID MIEN1 OAT MAPKAP1 NOP10 COX20 ARLN GLMN QTRT1 DHX36 COQ7 CAVIN1 DBI RPL26L1 OGT PPME1 RRS1 TUBB MAN1B1 DPYD PAFAH1B3 PNKD MAGOH GRAMD1C NXT2 KHSRP PCMT1 RPS15A TXN2 OSBPL3 HNRNPU FKBP9 POLDIP3 GK PREPL PEX19 SPTAN1 HSP90AB1 MRPL19 GCLC SNAP23 MSN ATP5ME ARPC4 EIF3M DPH1 AHSA1 IFI35 ENDOG RPL10A NUBPL EMG1 NDUFB1 NDUFB6 HDLBP MDH2 WRN FKBP11 PTEN ACTG1 NR3C1 COX5B UFL1 HDDC2 ECHS1 ATP5F1C CAPN1 SEPTIN11 NUDT16L1 DRG1 TSTD1 ATP6V1G2 SSRP1 GPD2 GPKOW PRKCA PDCD2L DCTPP1 SLC25A11 TMEM126B SLC25A5 PGM2 TPR PPP4C YWHAQ PRKAR1A COX6C PELP1 SCO1 GBE1 RNASEH2C RBM42 EMD NDUFB8 SDHB SFXN4 CARM1 TKT LARP6 SHMT2 COX5A EDRF1 NAPA HADHA RPS14 CMAS CPS1 CFAP100 MRPS35 GLIPR1 TMED1 NDUFA13 SEC23B YWHAH HTATIP2 NDUFS7 UBE2C TIAL1 SON SRSF9 ACAT2 DAD1 EEF2 PAFAH1B2 NDUFS3 PIGS CCNDBP1 RBBP4 SPCS2 P4HB EXOSC8 APRT RPS24 ICAM5 RPL11 DNAJC7 L1CAM EIF3I NDFIP1 COPS3 RBMX IST1 TRA2A TMEM70 POLR1D HNRNPK PYCR1 SNX27 GSTP1 WDR77 NDUFA12 EMC3 RARS1 ALYREF RACK1 GUSB IDH3B UBA52 BLOC1S2 FECH DYNC1I2 NOB1 CAPZB KPNB1 EDF1 ATP5PB MALSU1 IVD EFHD2 SREK1IP1 NIPSNAP1 BAG2 VAPB SLC25A13 SLC2A1 PTBP1 KPNA3 CHRAC1 GTF2I EMC4 DSTN BPNT1 IDE EXOSC4 AATF MRPL4 KDM3B CDKN2AIP H4C1 DENR NAGK PSMC3 HSPE1 PRDX6 SCPEP1 EMC7 TAX1BP3 ZNF326 LSM8 ATP5F1A THUMPD1 RAB6A ABI1 FKBP10 NDUFB9 CD55 SMCHD1 RPS6 TFAM SF1 TPM4 GET4 P3H3 SLTM FTH1 FARSA ENO1 MPDU1 NNMT IPO5 NUBP1 GNG5 HSD17B10 SFXN3 TRIM32 RAB7A SDHC EI24 SEPTIN7 POLE3 CHMP4B MPHOSPH8 RPL17 IDH1 NXT1 MAPRE1 H3C15 MTHFS YIF1B EIF3D EEF1D EDC4 RPUSD2 SSBP1 SART3 AK2 ACY1 PMF1 CTNNBL1 LYPLA2 ACAA1 DBN1 LGALS1 EIF2B5 MCM6 ANAPC10 GMFB TGM2 DLAT XPO1 ACYP2 AKT1S1 NDUFAF1 BZW1 DNAJC15 PFAS SRA1 MORC4 UBXN1 DDX49 TPM1 OGDH HGH1 PRSS21 GCN1 NPM3 HIGD2A TAGLN WDR82 IDH3G ARFGAP3 DEK RPL10 OXSR1 PHF5A WDR75 POLR1C MTPAP KCNN4 SDF2 PFKP EIF4G2 CNPY4 SCAMP1 IPO7 SAFB AAR2 RAB32 CYB561D2 POLG HNRNPA0 LAMP1 CLPB HYPK DRG2 SORD ECH1 TELO2 TUFM UBE2V1 CARHSP1 HSPA1A ATP6AP2 BTF3L4 MESD CMBL YIPF6 VMA21 DCP1B FADS1 LIMA1 CPPED1 KYNU AIMP2 NOL9 STOML2 BRD3 ACOX3 PPWD1 STX7 YWHAZ DNAJC10 CDH2 GTF3C5 RFC3 ATG5 CCT2 GPT2 ARL6IP5 PHB2 TOP1 PTRHD1 PSMC5 HACD2 THOC7 XPOT CTBP2 ENG DARS1 FHL3 MAPK14 CPT1A COA3 SNRPD2 PYGB DIABLO ADNP NIP7 PPP6C SMG9 ABRACL CSTF2 ACOT13 TK1 ALDOA SMN1 PTCD1 UBE2G2 G3BP1 ARL8B NAE1 CANX BCAS2 SET RBX1 RPL18 PSMG1 METTL2B KPNA4 CAPG TRAP1 TBC1D10B SMAD2 ATXN2L CTDSP1 KRT18 SRP72 TRIP6 ANXA2 MCEE PMM2 CCT5 LMNA COG1 EXOSC9 NHP2 TUT1 TMX3 KPNA6 PSMD11 PSAP RPL15 LAMTOR4 SLC25A3 NAP1L1 UNC45A LUZP1 NDUFAF3 GPAA1 LEMD3 CCN1 HTRA1 RER1 LMAN2 DNAAF5 NPM1 FBN1 RPL14 PALM AHCY IPO4 HNRNPL MRPS28 PRDX2 NHERF2 THOC2 RPL12 UBR2 TMC3 PHGDH BNIP1 EXOSC3 CCT6A RAB21 RFC5 RPS20 NIFK C1QBP CCT8 TMEM245 RPL6 MCAT MAP1B FAM50A CIAO1 ERO1A PPA2 TECR IGBP1 RPL4 RPS3 EEF1E1 AKR1C1 ATP5F1B DYNLRB1 SSR3 HSPB1 COTL1 PLEC OXCT1 EIF4A3 PHLDA2 DCXR PIR H1-0 EBP TUBB2B SLC25A12 POLD2 ACIN1 LARP1 RSU1 SCFD1 SF3A3 NDUFAB1 SMARCC1 SRP14 EIF2S3B RPL7A EIF3B CYC1 RPS18 TUBB4B GANAB TPD52 RPP30 HSPA5 PFKL SLC3A2 H2BC9 ALDH18A1 ROCK2 PIGK RBBP7 ACADVL RHOF PSMD5 DDX31 PYGL AGK MRPS30 LYPLA1 HNRNPC SNRPA1 ECPAS RAB34 TCP1 ADRM1 HEATR1 GTF2H1 UQCRQ SF3B4 MZT1 GTF2E1 OGA SELENOT COX15 SLC46A1 NR2C2AP RPN2 TAGLN2 RPL9 PMPCB GUK1 HSPD1 CAPN2 DNAJB1 SMU1 MCUB UAP1 SEC11A CSE1L LYPLAL1 PHF6 NAP1L4 RPS3A F8A1 CAV1 NONO RSL1D1 PRDX4 MRPS27 PRAF2 STAT3 COX4I1 EXOC6B GNB1 COL16A1 CAD SCO2 LRPPRC NUP153 DHX38 YWHAB UGP2 MRPL2 ALDH9A1 CNOT9 SUGT1 CLIC1 UBL5 SEC23A DDX18 COMMD9 SRSF2 ARFGAP2 FEN1 HECTD3 DDX52 S100A11 GOSR1 DDAH1 TBL1XR1 STAMBP SNRPD3 COMMD10 RPSA STX10 WDR5 SRRM2 PDCD11 PTPMT1 PPIA DYNC1H1 HNRNPH3 PAXX ATPSCKMT FXN MTHFD1 FLII ZMAT2 CFL1 PPP1CC PSMB7 UBE2S ACAA2 REL GSS ANXA6 REXO2 JPT1 GFM1 ATP5PO GALK1 MRPS18A CFL2 SIPA1L2 MAGOHB SARNP MFSD12 EXOC6 NXF1 BOLA2 SEC61G DNAJA3 POGLUT3 TPP1 ATP13A1 ATIC IPO11 RPE LSM3 ARPC2 EXOC4 PDHB DCPS ERCC1 ZFR2 SNX5 DNAJA2 SNRPF GPX8 HNRNPA1 PGAM4 SDHA PDLIM1 RPS15 MCM2 TMEM258 CEP43 HIGD1A CAPZA2 MANF MAN2B1 PTER PDIA6 PLK1 PSMB5 LONP1 CCDC50 FARP1 HMGA1 VAMP2 CS PDIA3 PPP1CB MAP2K7 SFXN1 PREP IFIT2 FAM177A1 ANKRD28 CTCF LRRC47 DNPH1 DUT ACP6 TOMM70 APEH PTK7 MRPL46 TXNL1 WASL TUBA1A GPATCH4 TWF1 SPCS3 HSPH1 DNLZ MCM3 GNB2 GABPB1 CCT3 CD46 SND1 RIMOC1 FUBP3 CDH13 ECSIT PRP4K CCAR2 VIM MLLT1 LSM12 TMX4 MAP4K4 FKBP1A COQ8A HNRNPA2B1 AUH NUBP2 HNRNPH2 TIMM8B RPN1 CYB5R3 STMN1 FASTKD4 RETREG3 SDC4 RPL19 MRPL49 SRM AARS1 SCRIB U2AF2 MRPL18 ACTB LEMD2 RPL35A LMAN1 METTL2A HCFC1 PEX14 ANXA5 ELP2 MATR3 TRIM16 ALDH3A1 PTGES3 RPS21 ANAPC7 TRIM28 CNDP2 PALM2AKAP2 HTRA2 RTN4 GTF2A1 SF3B1 HNRNPH1 USP5 SLC25A21 PCYT1A PPP2R1A HMGCS2 KPNA1 OARD1 GTF2F1 NUP133 ORMDL1 MYL6 ELOA H2AC6 PC TFRC VARS1 RPL13 GGPS1 DDX3X CALR SLC7A5 DCTN2 NDUFA5 DAP3 CAPZA1 SURF4 TMEM201 THOC1 GOT2 LIN7C ERH MAP7 PKM GTPBP3 NARS1 LMNB1 PPP1R14B DPP3 AIMP1 KRR1 TNFAIP2 FHL1 TMED10 EEF1G PARP1 AAAS HMGCL ATAD3A UBE2V2 ORMDL3 ACTBL2 SCRN1 SNAPIN PTMA MARS2 GEMIN7 ILK CTBS FABP5 KPNA2 GNG12 SUPT16H YWHAE HSP90B1 KIF5B SNRNP40 CTSA RCN2 HSPA9 EPPK1 CTSZ UBE2G1 TOMM34 NHERF1 HSPA8 LRRC59 RUVBL2 TPM3 DTWD1 EIF4H YBX1 UPP1 QNG1 PSMA3 SERPINH1 SLC39A14 EHBP1L1 GPN1 UBQLN4 ZC3H14 GIGYF2 GPC5 RPL13A MACROD1 HINT2 TCEA1 FBLL1 LPP SEPTIN9 MECR PKN2 ITGA6 SLC35E1 CPSF3 TFB1M PRPF19 TMEM209 HNRNPF PLCB3 NCBP2 USP15 SAFB2 NDUFB4 MYH9 UQCRFS1 TIMM21 TUBB8 PA2G4 VASP TBCE LMAN2L ME1 PAK2 MAPK1 CLCN3 CACYBP DNAJC11 ANLN PPP1CA CUBN XRCC6 ILKAP GATB UQCRC1 IRF2BP2 CPT2 UNC13D CDIP1 ZW10 NME2 UQCRB PRMT5 SUPT4H1 YWHAG ZNF197 AUP1 SF3A2 SNW1 YARS1 PDHA1 TRMT6 ACOT1 SRP68 HLA-B MNT FLNA PDCD5 CNBP RPL18A CAP1 EIF5AL1 DIAPH1 CNN2 VDAC1 DLST AP3D1 HINT1 VPS18 TMEM256 PKLR ARMC1 EIF1 VCP SYNJ2 MEAF6 PRPF18 IQGAP1 COG3 RNF5 BCKDHB MYDGF CLNS1A LSM5
Column: msystems.00283-20-sd001.xls-EPEC_MS-TAILS-Gene_symbol

Paper: PMC8534729
